Paper: PMC9628033
Gene lists read by software from the paper's tables and supplementary files (Rummagene). Names were converted to human gene symbols, whatever the organism studied; row order is not kept.

Column: 13148_2022_1357_MOESM1_ESM.xlsx-S5-Unnamed_2
Caption: Center (MADRC), Boston, MA, USA. Samples were shipped to our laboratory in two batches: “MADRC-**1**  Additional file 1. Supplementary Tables
Genes (187): ABLIM1, ABR, ABTB3, ADAM10, ADGRG1, ADK, ADORA2A, AGAP2, AHDC1, AKAP12, ALDH16A1, ANK1, ANKFY1, ANKRD11, ARHGAP26, ARHGAP45, ARHGEF10L, ARHGEF17, ASB2, ATG16L2, ATP8B2, AZU1, B3GAT1, BCL2, BEAN1, BMP4, C1QB, CAMP, CAMTA1, CARMIL2, CBFA2T3, CCND1, CD101, CDH9, CEP85L, CFAP73, CHI3L2, CIMIP4, CKB, CNTNAP1, COL25A1, CPEB1, CPEB4, CRB2, CREB5, CSRP3, CUX2, DDR1, DENND2D, DIRAS1, DOK3, EDARADD, EEF1D, EP400, ERICH1, ERMAP, ETS1, ETV3L, FBXL14, FBXO21, FBXO32, FMNL1, FOXI1, FOXK1, FOXP2, FRMD4A, FSTL3, GAS2L1, GASK1B, GCNT2, GCSAML, GJB6, GJC2, GNG7, GP5, GPR15LG, GPR37L1, GUCY2D, HELZ2, HLA-DMB, HNRNPF, HOXA2, HOXA3, HOXA5, HOXB1, HOXB3, HOXB9, IRS2, ITGA2B, KCNN4, KDM2B, KIF21B, KIF26B, KLHL33, KLRG1, LDLRAD4, LGMN, LOXL1, LOXL2, LRMDA, LSP1, MAD1L1, MAMSTR, MAP3K14, MAP4K1, MAP7, MBP, MCF2L, MLST8, MPL, MPO, MRTFB, MSI2, MTA3, MYO1C, MYO1G, NAV2, NCOR2, NDUFS8, NHSL1, NINJ1, NLRP12, NRXN2, OSBPL5, PACS2, PAPLN, PARD3, PARVG, PCNT, PDLIM2, PFN3, PGCKA1, PLAT, PLCB2, PRDM16, PSMB10, PTK6, RASA3, RASGEF1C, RBM33, RFLNA, RGMA, RHBDF2, RHOB, RIN3, RNF112, S1PR4, SBF2, SEC61A1, SH3PXD2B, SIX5, SKAP1, SLC15A2, SLC15A4, SLC16A3, SLC22A23, SLC25A23, SLC37A3, SLC44A2, SLX4, SMURF1, SORBS2, SPG7, SPI1, SPN, SSTR3, STARD13, SYNJ2, TAF4, TENT5A, THBS1, THRA, TMEM150B, TNS3, TOR3A, TRAPPC9, TREM2, TSPAN14, TTC22, WDR81, ZBTB18, ZBTB7A, ZC2HC1C, ZC3H12D, ZFPM1, ZNF385A, ZNF710
